Source: Rummagene, which extracts columns of genes from supplementary tables. Genes are given as human symbols even where the study used another organism, and not in the table's order.

Genes (27): FTO IGF2BP2 FMR1 YTHDC2 CBLL1 YTHDF1 RBM15 ELAVL1 RBMX YTHDC1 METTL3 VIRMA IGF2BP1 HNRNPA2B1 EWSR1 HNRNPC RBM15B ALKBH5 LRPPRC WTAP IGF2BP3 METTL16 ZC3H13 YTHDF3 YTHDF2 G3BP1 METTL14
Column: 41598_2024_66744_MOESM2_ESM.xlsx-S2-Table_S2_Proteomics_expression_of_m6A_regulators

Genes (16): G3BP1 HNRNPA2B1 EWSR1 YTHDF1 ZC3H13 YTHDF3 YTHDC1 HNRNPC METTL14 VIRMA YTHDC2 METTL16 IGF2BP1 FTO ELAVL1 LRPPRC
Column: 41598_2024_66744_MOESM2_ESM.xlsx-S3-Table_S3_Correlations_greater_than_0_5_between_m6A_regulators_and_other_genes_in_the_Meta-cohort

Genes (299): LTBP1 TGFB1I1 A2M TUBA1A IGIP RCBTB2 MPDZ ANGPTL2 LAMA4 STON1 PRKG1 CBX7 FSTL1 DPY19L4 KCTD10 CBX6 TRPC1 FBXL7 ARID3A KCNE4 ITPR1 TMEM47 MCC PRMT5 FAXDC2 DPYSL3 ADARB1 GPALPP1 ADAMTSL3 ANKFY1 IL6ST ZNF25 SYT11 CEP68 MAP1A TAF4 DIXDC1 PARVA SYNPO RALGAPB PTCD3 EML1 PDE5A PBX1 DYNC1LI2 LPP GPRASP1 DLGAP5 GMEB2 ADD1 CC2D2A RPRD1B SALL2 ABL1 RNF114 AKAP11 PTDSS1 MYADM GSN YWHAB TERF2IP ARB2A RHOJ PALLD GAS7 DENND5A SVIL ATXN1L IFFO1 CCNB1 SYDE1 DAAM2 PPIP5K2 CELF2 NFIA CSE1L TTC28 SGCD AKT3 IRF2BPL MMRN2 DHX9 PDE2A SRSF1 PAFAH1B1 LSM14B YPEL5 NR2F1 SASH1 ZBTB4 DZIP1 ADNP AR PRPF6 SLIT3 MRGPRF PHC1 TSHZ1 JAM2 ARFGAP1 BOC WBP4 AMOTL1 GEM ZNF423 NCOA2 EHD2 CD81 MXRA7 DDX27 KATNAL1 MTIF2 CAND2 EMILIN1 NFIC MCM5 FERMT2 UBR5 ANK2 AAR2 NFATC4 PNPT1 RTF2 CLIP3 TPD52L2 SPON1 RAB2A SORBS1 FNBP1 RGMA PTPRM CDK5RAP1 RBM22 ITGA7 PKD2 STK35 CACNA1C HSPA4 ARLN SUPT16H MAP1B C3orf18 SS18L1 MEIS1 ZNF106 DNAJB14 ARFGEF2 NCOA5 LSAMP ITPKB RNF150 MTERF3 PKNOX2 MRGBP ANXA6 WDR36 CBX3 CNRIP1 VCPIP1 PEDS1 FOXF1 TOR1AIP1 FAT4 SPARCL1 NISCH ZCCHC24 SETBP1 TECPR2 RBFOX2 PJA2 RAN LAMA2 STARD9 ZFPM2 ATP8B2 DNAJC5 TTI1 VAPB CRTAP HNRNPM ABCC9 EID1 MACF1 FAM13C ENOX1 SAMD4A RAI2 MAPK10 BNC2 SVEP1 MAD2L1 GLI3 STAU1 PSMA7 JAM3 HECTD2 OSGIN2 RUNX1T1 ABI3BP PAM DLC1 ZBTB47 CRISPLD2 TCF4 POFUT1 DNAJC18 AOC3 POU6F1 MSRB3 SH3BGRL TP53RK AZIN1 ITIH5 FBXL5 WDR43 FOXN3 DCHS1 MAP6 COL6A2 HERC1 SSBP2 MN1 DNMT3B TNS1 PDRG1 NUP37 SRSF3 DNAAF9 PODN CLMP CYP2U1 GID8 PLSCR4 PALM2AKAP2 ZGPAT TDP1 DDR2 PDZRN3 LIX1L NEGR1 MRAS ACTR5 SLIT2 PSMA3 TNS2 TERF1 NCOA6 MYLK VSTM4 CPNE1 DIDO1 ATP6V1C1 VRK1 SYNE1 MAGI2 KANK2 PGGT1B CPED1 PGR UCKL1 PRKD1 MTG2 FAM13B FAM228B NDC1 KPNA3 CIRBP LRCH1 KLC1 FAM229B CCNA2 PTPRS PRELP LIN28B CPXM2 FYCO1 TRIM71 NOL10 PRICKLE2 RNF217 EVC MFAP4 CYB5R3 LRCH2 ASXL1 NAP1L3 CLIC4 FOXP2 PDE7B SLC35H1 RBMS3 RAE1 RNF180 MARF1 PBX3 RUFY3 TRA2B NR3C1 ATXN1
Column: 41598_2024_66744_MOESM2_ESM.xlsx-S3-Unnamed_1

Genes (28): G3BP1 LRPPRC YTHDF1 RBM15 YTHDC2 METTL3 ELAVL1 METTL14 FMR1 HNRNPC LIN28A CBLL1 IGF2BP2 ALKBH5 FTO YTHDC1 IGF2BP1 WTAP METTL16 YTHDF2 IGF2BP3 ZC3H13 RBMX RBM15B VIRMA HNRNPA2B1 EWSR1 YTHDF3
Column: 41598_2024_66744_MOESM2_ESM.xlsx-S4-Table_S4_Correlations_greater_than_0_6_between_m6A_regulators_and_other_genes_in_STAD

Genes (1015): COPS5 ACACB CCT3 TMEM185A ITGA1 ZNF423 TLE4 UBA6 SFPQ ACOT8 TNS2 RAB2B AFG2B ADCY9 MCAM RGMA CEP112 TMEM47 ANP32E RILPL1 ATG12 RRM1 CDON DIDO1 PIGU PHF21A USPL1 SOCS5 SPOP C1QBP DNMT3A REV3L LPP SLIT3 ITGA9 KIF2A JMY FBXO32 BHMT2 SYDE1 FAM13C HAT1 ABCC9 KNSTRN ISOC1 NRP2 BBS7 EFTUD2 SSC5D CPSF2 A2M SH3BP5 POFUT1 RAN DIP2C UCKL1 NFIC LAPTM4B PTPRM PDGFRB CETN2 TGFBR2 PDRG1 PPP1R8 LONP1 STK3 RPN2 SS18L1 FUS GIT2 ZNF521 PKD2 KIAA0753 TSHZ2 RNF114 NAP1L5 DEK PBXIP1 OTUD6B SLC25A46 GAS7 SRR RBM12B SVIL MRPL22 AR ZNF667 CDKN3 HTATSF1 PGR MECP2 PRMT5 FMNL3 NFS1 DNAJA1 GART DORIP1 MCM2 ATP11A PRUNE2 RUFY3 ADARB1 MAPK10 SUV39H2 MAGI2 MAP1A NFASC MAP3K3 CEP120 LEPR TRIM23 FAXC RANBP3 JPH2 ZFPM2 MAP7D1 SYNCRIP ZCCHC24 ADH5 KCNT2 DCAF5 RPAP3 SFXN4 FAT4 ABI2 BNIP2 TIMP3 ZNF232 ITCH KIF18B NPR2 NOP58 PDSS1 SCARA3 LAMC1 VAPB BAP1 GPM6B COL8A2 CNTNAP1 ZNF7 ADAM33 FKBP14 AMD1 PDS5B CREBL2 FARSB ZNF286A TNRC6A DUSP22 SRSF1 MED6 CMYA5 VRK1 SPATA2 PRMT2 MRPL44 CDCA4 PLK4 NFATC4 PCDHB4 ARMC1 SUN2 ECT2 PURA NAA15 ACAD11 RNF217 F8 ITIH5 CCSER2 CYLD DPYSL2 RECK C1orf216 PODN TAF9B WWTR1 ARHGEF17 CSGALNACT2 PRIM1 AKAP11 C14orf132 MAP1B PNISR ZNF638 ANKFY1 PTBP2 CSTF1 SCAP TRAK2 RAP2C PEDS1 TFAM RGL1 ABI3BP ZNF106 EVC GLI3 GEM LTBP1 SRC RALGAPB TIPIN CTIF RBM14 AKT3 PABPC5 CHD9 MTDH ZDHHC17 IRF2BPL TTC7B ATXN1L CDC45 ENO1 HSPG2 MARF1 PRIM2 HNRNPA3 ZNF641 SASH1 ADD1 CCT7 MDFIC CRTAP TP53RK NAV1 EXO1 RCBTB2 STK35 CCNB2 ZNF449 TBC1D2B THG1L RHOJ ATAD2 SETBP1 CENPA NCOA5 IL6ST SORBS1 EIF3B RNASEH2B CEP68 TAF4 MRAS GMPS MRPL30 FEM1B DOK6 STAG2 DNAAF9 PBX1 TCF4 PHLDB2 ATIC TCF7L1 MTMR1 CKS2 VPS36 HCFC2 C8orf33 CNOT6 GNB4 MYLK STON1 NFIA TMOD1 CCDC50 UBR5 ARLN TRPC1 NPTN CCT4 ADAMTS1 RNF146 UHRF1 ARMCX2 PSMA7 ARFGEF1 FHIP2A KIF3B COL6A1 EXOSC2 FER TYMS BCL2 SNX18 CD81 NR3C1 CCDC138 DDR2 MRPL9 STOM TCOF1 NCAPG CHEK2 EML1 CBX7 AHSA1 PDE3A ANTXR2 LTBP4 SLC25A12 PHACTR4 NR2C2 EPM2AIP1 PDE2A CIRBP NCALD SIK3 DEPDC1 CSE1L CENPN PRPF8 KCTD10 RNF150 RBM43 ZSCAN26 UBE2N NUP37 SSBP2 STX2 CRISPLD2 COL6A3 ELF2 PTPRS C21orf91 ACTN1 LIME1 BMPR1A JAZF1 THAP5 PAM KIF14 NCS1 NASP DLGAP5 SPARCL1 TOMM34 SRPK1 SGCD MMRN2 DNMT1 BUB1 IFFO1 METTL17 HSPA4 OLA1 GMEB1 E2F7 DNAJC27 MCM10 CACYBP JAM3 MITF RANBP1 FZD1 BAG2 TIMP2 DNAAF2 SUPT16H FAM228B NKAP SRSF3 GTF2F1 ULK2 ORC1 EIF2S1 PARVA ATP6V1C1 MAN1C1 ERGIC3 ANK2 CCT8 RHOQ FAM124A RTKN GNPDA2 CAD MTG2 PKNOX1 RCC1 ZNF516 MRPS5 ITPR1 ST6GALNAC5 HNRNPM DMD WDR43 TRA2B MRPL18 CPSF3 BUB3 DNMT3B CPED1 NOP16 PSMC6 MAPK14 STARD9 SAP30L CLASP2 HNRNPDL GNAL FEN1 EHBP1 ZCCHC3 MID2 ACP1 TNS1 TBP NOC3L CPNE3 MIPEP TRMT6 CDC25A CLMP VAMP7 PITPNB MYADM ACVR1B PHAX CLIP3 SAMD4A PREX2 GNAZ ASB1 PCMT1 KATNAL1 SNRPA CNN3 HNRNPD ANXA6 CPXM2 VCPIP1 PCMTD1 MPHOSPH10 NR2F1 KPNA3 CRBN DPY19L4 OSTM1 CCNA2 ICA1L BDP1 ZBTB9 CEP63 SVEP1 TTK ANKRD50 GPRASP1 STIP1 PES1 POLE2 ZNF853 CCDC92 KIF18A ZNF385D GLI2 IQCJ-SCHIP1 RPRD1B EZH2 PUS7 PRMT1 HELLS EXTL2 MCM8 CDADC1 BACE1 NOL10 FNBP1 MRPS23 ANAPC1 PDE7B BMPR2 BUB1B RALY TECPR2 LRRC37A2 ZNF25 ANKS1A MIER1 PJA2 WDHD1 RTF2 CBX6 PRICKLE2 MRGPRF PIK3R1 ILF2 PTGFRN SAFB DDX27 HNRNPAB SMC4 NUP205 BOC GEMIN5 MAP4 CBX3 HAUS6 STARD13 SRRT KPNA2 DTL HOXC13 EZH1 NBPF1 CSDE1 CPNE1 EHD2 DDX18 TPD52L2 C1orf198 HERC1 DOCK11 TRIM71 LIN28B POLR1B MN1 RB1CC1 HMBOX1 RBM22 KCNE4 ITGA7 DPM1 KATNA1 RORA ENOX2 NIFK GHR SALL2 CACNA1C AFF1 MTHFD1 TOP1 CREBRF TRAPPC13 CSPG4 ROR2 ATP8B2 LSM5 RAI2 PTPN14 ARHGAP10 SNRPB SLC25A32 SFXN1 TEAD1 AUNIP ZYG11B HNRNPF KIF15 GINS1 GET4 FBN1 LMNB1 TCFL5 CYP2U1 FAM13B LDLRAD4 TRPC4AP MSRB3 RUNX1T1 GRPEL2 MEIS1 GJC1 SH3PXD2A LRCH2 HSPD1 SNW1 UBE2Q2 NCOA2 GPC6 AP1S2 GEMIN2 SMARCC1 RCOR3 FOXF1 AHNAK DLD KCNMA1 TMEM109 NOLC1 FLNA PLAGL2 FBXO31 EIF4A3 PAICS DTYMK TTPAL HNRNPU TCEA1 MCC GID4 KIF11 ARID3A KPNA5 KHDRBS1 MRPL3 WDR12 SCN2B MRGBP UBLCP1 KIF1B PPAT RNF115 FOXP2 BNC2 USP1 NCBP1 ARFGEF2 ENOX1 WBP4 FERMT2 POLR1A DTWD1 SYT11 YWHAB NACAD NSDHL XRCC5 UTRN UBE2W WDR19 MSN AOC3 N4BP2L2 ABL1 GTF3C2 NKIRAS1 SLC35H1 TGFB1I1 ATL1 IGIP GPALPP1 TNRC6B CELF2 MTPAP NOAZFP PABPC4L CCDC69 NUP35 DLC1 UBE2V2 MRPS9 PEAK1 AGGF1 ADNP TGIF2 ASPM SYNPO XPO1 CYB5R3 PPIP5K2 ZWILCH MSH6 ZNF333 MEF2A ZFP64 ZNF362 FAM219B RINT1 FITM2 BLTP1 TSHZ1 APBB1 EID1 HIPK3 REEP5 ARHGAP31 NACC2 GYG1 MYO9A KLC1 PSIP1 TTI1 HMMR PLSCR4 PALLD PTTG1 LIX1L MPHOSPH8 TMEM67 ACTR5 RRM2 DIXDC1 MTR MTERF3 CDK5RAP1 INPP5A GNL3 C3orf18 MAD2L1 CDC20 MARVELD1 CDCA5 PIP5K1C KLF12 FAM229B KANK2 DMXL1 LAMA4 DENND5A RAB28 SNTB2 PDZRN3 NUP62 NEGR1 CHEK1 FBXO30 ABCF1 MAP6 MOAP1 CTSO FBXO5 RAD51AP1 CC2D2A TERF1 SCO1 DNAJB14 CHD6 LNPEP ITPKB KLF9 FOXN3 FBXL5 SCN7A WDR36 NAE1 PLXDC2 BCCIP ARB2A DNAJC5 DDX5 EMILIN1 CLPP SALL4 CDK1 PKNOX2 RBMS3 FBXL7 TMOD2 PTDSS1 LAMA2 PPM1F TIMM44 MRPL42 CSNK2A1 ARHGEF25 TBC1D1 PRKD1 RERG WNT9A TRIM13 ALYREF MXRA7 UBXN2B TIMCC EPHA3 TXNDC15 RNF216 RHOB UMPS DHX9 ILF3 NEK9 MFAP4 HJURP TMED7 SLMAP NEK1 BCL2L2 DZIP1 DSTYK DKC1 LYSMD3 FAXDC2 SNRNP40 ABCE1 PHF20 PPP1R12A THUMPD1 LMNB2 TUBA1A ZBTB47 HMGB2 ARFGAP1 KLHL5 STAU1 DCHS1 MCM6 UBE2T POLR2D MACF1 LEPROT DNAJA3 MLLT1 STAT5B PRNP TM9SF4 LYAR PLCL1 DPYSL3 TOMM40 JAM2 EIF2S2 PPP2CA HMCN1 SLIT2 GEMIN4 MCM4 VSTM4 APC MIS18A SET AZIN1 TDP1 CDC23 CENPE ATXN3 PARPBP PRPF6 RAD54B CNRIP1 RAB2A PHB1 PGGT1B BICC1 HECTD2 YPEL5 VCL PLEKHM3 INPP4A ITGB3BP TMPO SETD7 ZFAND1 APEX1 LSAMP LRR1 SH3PXD2B SEC24B PPP1R12C PSMA4 TTBK2 SNRK KIF20A ZFYVE1 S1PR3 PAFAH1B1 ARHGAP20 SOBP NEK2 SLC8A1 RIOK2 VBP1 ARMCX4 ANKRD46 CDK8 AMOTL1 POPDC1 GNAO1 TTC27 ZNF532 EDNRA NISCH DAAM2 DCUN1D4 DDX21 CCDC102A SH3BGRL MAPRE1 HDAC4 SRSF5 GSTCD MCM5 MYBL2 SSRP1 BRIP1 GMEB2 RAPGEF6 PDE5A TTC28 COA7 RBM12 CLUH HELQ ATXN1 SMC2 GPATCH2L RAD18 KIDINS220 MSH2 POLI LSM14B CCNB1 UBE2A TERF2IP CUL4B POU6F1 MPDZ EPM2A MAP7D3 ADAMTSL3 SUPT20H TFE3 CLIC4 PALM2AKAP2 CAND2 LAMB2 UFSP2 SNRPE DNAJC18 PBX3 MOCS3 NAP1L3 VMA21 DYNC1LI2 TGFBR3 ATP2B4 RAB31 CIPC ZFP90 UTP15 NID1 WIPI2 ZGPAT LARP1 TEK HMGA2 TMEM245 ZFHX3 LRCH1 PITPNM3 CHD1 RABEP1 NCOA6 CDC42EP3 AVL9 AAR2 PSMA3 SMG5 PRKG1 RAB23 BLCAP PCMTD2 LRCH3 CHAF1A TBCEL UBE2G1 NUCLEOLIN ZBTB4 SERBP1 PHC1 ZFP1 CLIP4 RBFOX2 TNC FYCO1 OGFR PNPT1 RAE1 UTP23 RNF180 SPON1 PTCD3 GSN TOR1AIP1 WDR74 TPX2 SYNE1 PRELP GINS3 RABGAP1 HSPA9 GGCT WDR7 AHCY MTIF2 NUDCD1 WBP1L ASXL1 ERCC6L2 UBAP2L GID8 CRYBG3 ERAP1 OSGIN2 DDX17 TMX4 EMC2 MRPS28 ANGPTL2 NDC1 DAAM1 BZW2 COL6A2 CSNK1G3 RIPOR1 PTGES3 SNX16 PLEKHO1 ZEB2 THOC2 NBEA ZNF248 MBNL1 QKI ARHGAP11A FSTL1 AK2 PEG3 HEG1
Column: 41598_2024_66744_MOESM2_ESM.xlsx-S4-Unnamed_1; 41598_2024_66744_MOESM2_ESM.xlsx-S5-Table_S5_Prognostic_of_m6A_regulator_related_genes_from_Meta-cohort_using_a_univariate_Cox_regression_model; 41598_2024_66744_MOESM2_ESM.xlsx-S6-Table_S6_Prognostic_of_m6A_regulator_related_genes_from_STAD_using_a_univariate_Cox_regression_model

Genes (36): SLIT2 CHAF1A JAM3 PRKD1 PJA2 LEPROT PLXDC2 TIMP2 LAMA2 RAB31 RECK RERG CYP2U1 PHLDB2 PDE2A QKI FBN1 ROR2 NR3C1 EDNRA CNRIP1 AKT3 PDGFRB LAMA4 DDR2 FERMT2 PTPRM BICC1 MMRN2 MCC ARMCX2 SVEP1 GEM MID2 RBMS3 FSTL1
Column: 41598_2024_66744_MOESM2_ESM.xlsx-S7-Table_S7_Proteomics_expression_of_m6A_regulator-related_genes

Genes (653): ATIC CCL4 GRB2 LRRC42 TMED2 RTKN2 SERTAD2 B3GALNT1 ATP5MG IL17F DLC1 FCRL5 MMP25 DLL4 CD68 FCN1 RGS16 ITGA9 RETNLB CCL13 MRC1 CD302 PDIA4 C1QC CTSS HSD11B1 CCR9 DUSP14 CCT6B CD83 SLC6A4 BCL6 BCL11B ADAM28 MMP12 CD2 ADAM8 S100A9 ITGAL GPX1 ACP5 CCL26 ANKRD22 DAXX SIGLEC10 CCR2 CDK5 TREM1 ISM2 PROK2 FPR2 CD22 SIGLEC9 MOCOS KLRC1 DAB1 SH2D6 GPR18 FCGR2A PHRF1 IKZF1 PTGS2 GATM MC5R HK3 CREB1 RAET1E ELMOD3 UPK3A IL17A BASP1 IL4R KRT23 KLHL7 FUCA1 BCL2L1 FADD DPYD UBD IGFBP5 PDE4B FES CCNA1 SELE RAB1A EGR3 CCDC88A NRP2 IL26 VCAM1 C2CD4B HDC AKNA CRYBB1 CSRP2 CNPY3 CDH2 PLEK ADAMTS12 KIF11 TNFSF14 DOC2B SLAMF9 COL5A3 CARD8 COX7A2L CLEC4A PDCD6 XPO6 IL10RB NRP1 MS4A2 LST1 PSMC4 IL21R TACSTD2 EIF3M ESCO2 UPP1 NCAM1 DHFR LAMP3 CD8A SNURF TREM2 CCL3L1 DLEU7 CD151 KDM4C FN1 CD6 THUMPD2 CXCR6 CBX6 CTPS1 NCR1 RPS7 SIGLEC8 PDCD1LG2 STAB1 CSE1L CD37 KRT86 AHCYL2 CFL1 ENG GFPT2 KIR3DL1 KLRF1 ABCA1 IL32 PILRA PRDX1 NIBAN3 ICAM3 NPL MICA CRTAM CD7 CLEC7A CD3G RAB38 CD59 GNLY CAMTA1 BIRC3 RPS9 HNMT PRC1 GBP3 CD38 GLS2 HSPA4 PLA2G4A S100A12 ITGAM NOTCH3 PNPLA6 ADA2 EMP1 COL4A4 FTL MSRB1 CSTB AIF1 ATP6V1B2 METRNL TRAF3IP2 DDX55 HS2ST1 ABCD1 SLC15A3 SAMSN1 TSLP HOXA1 BACH2 MYL6B BTNL8 CMA1 CD4 ST8SIA4 CCL20 P2RX5 FOSB PRSS23 FBXO30 GMPR DRC2 CFP CLEC10A CD27 CDA GZMH NR4A3 HSPA6 IDH3A KIRREL3 CD200 L1CAM MPZL1 FST KRT80 ACADM FRAT2 FCAR MS4A1 METTL21A GATA3 CD96 CLEC5A EXOC6 ICAM2 IL3RA CD300LF DBNL SIT1 KIR2DS2 DUSP2 INKA2 CLIC3 DYNLL1 HSPB6 CSF2RA CTSZ BST1 DUSP6 CDC25C AQP9 EVI5 CD48 CDC5L MPL CRTC3 NUF2 WNT5B FABP5 LAMP2 MAGED1 SIGLEC5 TREML1 IGF1 AKR7A3 ALDH3A2 AMPD2 CYRIA CSTA ZEB2 ASGR1 CDH3 ATP5F1B DYRK2 FPR1 CAPZA1 LONRF3 CD72 CYP27B1 HEY1 KIR2DL3 CD19 TNFRSF17 FCRLA EXO1 SLC7A7 DCAF12 AHCYL1 DAB2 CD40 CD3D CDK5R1 B3GAT1 CHRM3 LCK BIRC5 CTSD FCGR2C TIGIT CD79B FOXP3 STAP1 CYBB C1GALT1C1 FCGR2B ACTG1 CD53 BTN3A2 RALB ARHGAP25 ST3GAL6 OFD1 IL17C BBS12 GATA2 CFHR3 GPR137B CLTB CCL3L3 SIGLEC7 SPIB FCRL3 ITGB4 HVCN1 FUT5 RAE1 CD3E LRRC32 CENPF BST2 CSF3R CEACAM8 C1QB TEX264 CD207 EMP3 IRAG2 TAGAP TNIP2 S100A4 ABAT TMPRSS3 FGF18 P2RY10 SP100 GNAI1 CEACAM3 CLEC4C CD33 FERMT3 FFAR2 SIRPA ITIH2 CNR1 HELLS RGS1 C2CD4A KNTC1 HIGD1A ASGR2 PTGES2 GSTA4 DPP4 TYRO3 TNFAIP2 SH3KBP1 VNN2 IL23A ANK1 KIR2DS1 IGSF6 MLST8 DAZAP2 CXCR1 TRAF1 FCRL1 CD84 C1orf54 CXCR2 ALOX15 FCGR3A IFT80 CD86 LCORL IVNS1ABP TXNIP MFAP3L ADAMTS3 MMD CTBS ACTR3 ABTB1 MICAL3 PTGER2 IARS1 ETS1 PLAU GZMK STAC DAPK1 HAVCR1 LILRA5 FURIN ALCAM DNAJC12 PORCN MAK RBMS3 GPR25 HLA-DQA2 SPCS3 CCL1 TNFRSF10C CCL23 EIF1 CLEC17A ATP5F1A FZD2 PQBP1 CD14 FZR1 RPS24 RNF125 ARL1 TNFRSF6B GZMA MAPK7 RNASE2 INPP5F LAIR2 PDCD1 MS4A6A SLC18A2 BRIP1 ABCB1 RCSD1 CETN3 LDB3 PTGIR KIR2DS4 LILRB5 CREB3L4 COL23A1 GPSM3 CCNB1 STEAP4 FABP1 MINPP1 PTRH2 CD180 DEPDC5 MBP SKAP1 PARVG GPRC5C HS3ST1 CNPY4 KLRG1 DAPK2 CCL5 NUCB2 ZCCHC2 LAMC1 NOS2 CLIC2 DDX17 FCRL2 CD300LB ENC1 IL5RA SLC25A37 HLA-DQA1 CSNK2A2 ALDH1A2 HLA-E CD109 CDHR1 S100A8 KIR2DS5 RHOA GPR183 HRH1 CD69 ADRM1 LMNB1 TNFRSF1A PELO FUT4 IRF1 AIM2 HTR2B APOBEC3A FOSL1 TBX21 RNASE3 PKD2L2 GABARAP GASK1B FRMD4A SRA1 LRP1 GEMIN6 CD52 YBX2 AKT3 THBD TOGARAM2 IL17RE CHST15 GREM2 DGKH ALDH9A1 MAN1B1 FASLG TIMM13 CD70 OSBPL1A UBASH3A KLHL21 CD101 ANXA5 CDC7 SELL GPR65 CASP5 CAPG MICB TCL1A MARCO C5AR2 IL12A GAB3 TREML4 KIR2DL1 RNF141 BTN2A2 PDPN CPM MGAM NCF1 PIK3IP1 CHST12 VNN1 CNR2 CD36 PNOC C1orf162 PSAT1 SEC14L1 SMCO4 P2RY14 MDH1 CCL14 B3GALT2 TMBIM6 FSTL1 HDAC9 BLK CA2 C5orf15 F11R CD209 LIPA NFATC2IP TLR8 ADGRE1 NCR2 ADGRE3 OGT SLA CRTC2 GIPR SAV1 CCR7 LGMN ITGA2B CR2 KANK2 ARHGAP15 PTGDR2 NME8 CPA3 AXL RRP12 RUBCN SLC35B3 CD1D RAB27B HDGFL2 PSAP FCGR1A MARCKSL1 PDE6C CTSG ERBB3 CSF1 TRAT1 SELP ITGA4 ZAP70 ILDR1 HLA-DOB CCL21 IGF2 AHSA1 CYTH1 CXCR4 MMP15 ENTPD5 LTC4S SYNM F12 GNG7 EIF4A1 KIR3DL2 IL17RA IL17RC SDCBP RPL37A CXCL1 RDX LGALS1 IL18BP RETREG1 CALD1 GRIN1 IL2RB PHLDA1 ATP6V1A DACH1 HIVEP2 CLEC1A FGF2 AMT HAL RYR1 ASB2 BCL2 SPP1 GPT2 KIR2DL2 CSF1R NKG7 MNDA ITK CSF2 CEBPA CLEC9A HUNK CCL18 CD47 GPR27 NAA16 CYP27A1 RRAGD CREB5
Column: 41598_2024_66744_MOESM2_ESM.xlsx-S9-Table_S9_The_gene_sets_used_in_this_study_for_marking_each_TME_infiltration_cell_type

Paper: PMC11252343
